Paper: PMC9094366
Source: Rummagene, which extracts columns of genes from supplementary tables. Genes are given as human symbols even where the study used another organism, and not in the table's order.

Column: Table4.XLSX-Sheet2-mRNA
Caption: Click here for additional data file
Genes (653): ABAT, ABHD12, ABHD14A, ABHD5, ABI3, ABI3BP, ACAP2, ACSBG1, ACSS1, ACTL6A, ACTL8, ADCK5, ADORA2A, AGAP3, AIDA, AKR7A3, ALDH18A1, AMN, ANKRD35, ANKRD39, ANKRD60, ANXA13, AP2S1, AP3B2, ARFIP2, ARL2BP, ARL6IP4, ASB18, ASTN1, ATAT1, ATG4B, ATG4C, ATOH7, ATP13A3, ATP2B2, ATP5MC1, ATP5PO, AZGP1, B3GNT2, B4GALNT3, BAG1, BAHCC1, BBX, BCL2L12, BIN3, BMP7, BPIFA1, BRD3OS, BRME1, BRSK1, BTG3, BTLA, C11orf24, C12orf57, C15orf61, C1QTNF3, C2, C6orf58, C9orf72, CA4, CACNG5, CAD, CALCA, CALHM2, CAMK2D, CAPN6, CAPRIN1, CARD11, CARD6, CARMIL1, CASZ1, CCDC120, CCDC180, CCDC190, CCDC71, CCDC71L, CCDC73, CCKAR, CCKBR, CCR10, CD1C, CD247, CD37, CD3D, CD6, CDC37L1, CDK12, CDK14, CDK19, CENPT, CEP78, CERKL, CES1, CFAP157, CFAP61, CFLAR, CHCHD10, CHRNA6, CHST1, CIC, CIMIP6, CIPC, CLDN6, CLPTM1, CNPY4, COA7, COG1, COL4A2, COMMD3, CPA3, CPE, CR1, CREB3L2, CREBZF, CRH, CRIPT, CRLS1, CRYGA, CS, CSAD, CSGALNACT1, CSNK1G3, CST1, CTSW, CXCL14, CYB561A3, CYB5R1, CYLD, CYP1A1, CYP2J2, CYP4F8, DARS1, DAZAP1, DDX18, DDX51, DDX56, DENND11, DEPDC5, DFFB, DGKK, DHRS3, DHX38, DKC1, DLL3, DNAJB4, DNASE1L2, DNMT3B, DNPH1, DPP4, DPY19L3, DRD1, DUS1L, DUX4, DVL3, DYSF, E2F3, EDF1, EDN2, EIF2B1, EIF2D, EIF3G, EIF4B, EIF4G1, EIF6, ELANE, ELMO2, ELOA2, ELOVL3, EMC10, ENO3, ENTREP3, EPPK1, EPX, ERICH2, ERP27, ESPNL, ESRP1, ETS1, EXOSC3, EXT1, FAAH2, FAM167B, FAM170A, FAM3A, FARSA, FBXO7, FCGR3A, FCMR, FGF1, FGFBP2, FHIT, FMO1, FPR3, FSD1, FUNDC1, FXYD1, FXYD5, FXYD6, GADD45G, GALNT17, GALNT8, GARIN2, GAS2L2, GCNT2, GJA1, GJB1, GJE1, GNRH2, GPM6A, GPR132, GPRIN2, GRM1, GSG1L, GSTO1, GTF3A, H2AC21, H6PD, HACL2, HAGHL, HARS1, HAUS4, HBEGF, HELZ2, HERC1, HEYL, HHEX, HIPK3, HLA-DMB, HLA-DOA, HLA-DQB2, HLA-DRA, HMGB2, HMGN2, HMGN3, HMOX2, HNRNPA1, HNRNPK, HNRNPLL, HOATZ, HOOK2, HOPX, HORMAD2, HOXD8, HRK, HSCB, HSD17B10, HSD17B14, IDH3B, IDNK, IFNAR1, IFRD1, IFT25, IFT43, IGBP1, IKZF5, IL10RA, IL13, IL15, IL20RB, IL36A, ILF3, IMPDH2, ING5, INSL4, INTS10, INTS3, IPMK, IRF7, IRF8, IRGQ, IRS2, ISCU, ITGA9, ITGB5, ITPK1, IZUMO2, JADE1, JAM3, JMJD7-PLA2G4B, JMJD8, KCNIP2, KCNIP3, KCNK17, KCNN3, KCTD2, KDF1, KDM4A, KDM6B, KIAA0825, KIAA1549, KIAA2013, KIF18B, KIF27, KIR3DL1, KLK15, KLK6, KRI1, KRTAP10-2, KRTAP10-5, KY, LAS1L, LDLRAD4, LELP1, LENEP, LEPROTL1, LEUTX, LIN7A, LMNA, LMO3, LONRF1, LRRC45, LRRC61, LTA4H, LUC7L3, MAGEA10, MAGEA3, MAGED2, MAL, MAN2B1, MAN2C1, MANSC1, MAP3K8, MAPK15, MAVS, MAZ, MBD2, MCMBP, MCUB, MED25, METTL17, MFHAS1, MFSD2A, MGMT, MILR1, MOB3A, MOS, MOV10L1, MPDZ, MPND, MRPL11, MRPL41, MRPL54, MRTO4, MS4A3, MTA3, MTHFD1L, MTX3, MVD, MYO1G, MYOD1, NAA11, NABP1, NAPEPLD, NAPSA, NAXE, NCKAP1L, NCR3, NDUFA12, NDUFA3, NDUFB10, NDUFS2, NDUFS3, NECAB3, NECTIN3, NEK2, NF1, NFATC2, NFE2L2, NFKBIL1, NHP2, NISCH, NKX3-1, NLGN2, NME3, NOB1, NOXRED1, NPAS3, NPIPB3, NPRL3, NPTXR, NPW, NR2C2AP, NRN1L, NSG2, NT5C2, NTN5, ODF2L, OR1K1, OR1M1, OR2A12, OR2T4, OR51I2, OR5B3, OR6B3, OR7A5, ORC3, OVGP1, OXSM, PACSIN2, PALM2AKAP2, PAPOLB, PCDHGB6, PCNX3, PCSK4, PCYT2, PDCD11, PDE4A, PGAM2, PGPEP1L, PHPT1, PIGG, PIK3C3, PIK3IP1, PIWIL4, PKD1, PLAAT4, PLCH2, PLEKHA1, PLEKHD1, PLK5, PLXNC1, PODN, POLH, POLR2M, POMGNT1, POMT1, PPIH, PPP1R3B, PPP1R7, PPP2R2D, PRDM5, PREX1, PRKCA, PRKCZ, PROKR1, PRSS35, PSMA2, PTDSS2, PTGER1, PTGER4, PTPRD, PTTG1IP, PYCR2, RAB3GAP1, RAB7A, RAD23A, RADX, RALGAPA2, RANBP2, RASGRP1, RASSF2, RASSF3, RBM38, RBM5, RBMS2, RBMX, RBP4, RDH13, RELA, REXO4, RGMB, RGS12, RGS3, RIC8A, RIPOR3, RIT2, RMI1, RNF115, RNF122, RNF157, RNF26, RNF41, RNF7, RNPEPL1, ROM1, RPGR, RPL11, RPL13A, RPL28, RPL41, RPS10-NUDT3, RPS18, RPS21, RPS3, RPS4X, RPSA, RPUSD2, RRAD, RRP9, RSBN1, RSL1D1, RTN4RL1, RWDD1, SAA2, SAE1, SALL2, SART3, SAXO2, SCAF1, SCARF2, SELENON, SERP2, SET, SETD3, SF3B5, SFXN4, SGSM2, SHOC2, SHROOM2, SIGIRR, SIM1, SIPA1L2, SIRT4, SKAP1, SLC16A11, SLC16A3, SLC18A1, SLC19A3, SLC20A1, SLC25A1, SLC25A38, SLC25A40, SLC26A4, SLC27A2, SLC27A5, SLC32A1, SLC33A1, SLC35C1, SLC39A4, SLC5A2, SLC5A6, SLC6A17, SLC7A2, SLCO4C1, SLIT3, SMARCA1, SMDT1, SMOC1, SMPD1, SNRNP200, SNRPN, SNX11, SOFU1, SPACA9, SPINK4, SPINK8, SPON2, SRPK1, SRSF10, STEAP4, STIM1, STOX2, STRN4, SULT1C3, SUMF2, SURF2, SUSD2, SUV39H2, SYT17, TAB1, TAF2, TAS1R1, TBC1D21, TBC1D30, TBCEL, TCAF1, TCAP, TEAD4, TEDDM1, TEX44, TLL1, TLR10, TLR6, TM4SF4, TMC6, TMEM106B, TMEM114, TMEM140, TMEM147, TMEM151A, TMEM198, TMEM236, TMEM248, TMEM263, TMEM53, TMEM86B, TMPO, TMUB1, TNFAIP6, TNFRSF10C, TP53BP2, TPST1, TRAPPC2L, TRIAP1, TRIM25, TRIM47, TRIM50, TRIOBP, TRMT2A, TRPC7, TSEN54, TSHZ3, TSPOAP1, TTLL9, TUBGCP2, TUT1, UBA7, UBASH3A, UBC, UBE2G1, UBE2Q1, UBL4B, UBXN1, UCP2, UGGT1, UNC93B1, UNK, UQCC3, UQCRC2, USP15, USP39, VEGFC, VEZF1, VPREB1, VPS41, WDR27, WDR33, WDR90, YARS2, YBX1, ZAP70, ZBTB1, ZBTB24, ZCWPW1, ZDHHC20, ZDHHC9, ZFP69, ZFYVE16, ZNF248, ZNF268, ZNF275, ZNF331, ZNF418, ZNF428, ZNF511, ZNF551, ZNF572, ZNF585A, ZNF7, ZNF707, ZNF81, ZSCAN18, ZSCAN22
